Gene lists read by software from the paper's tables and supplementary files (Rummagene). Names were converted to human gene symbols, whatever the organism studied; row order is not kept.

Genes (17): TLK1 PRRC2A RNF44 KPNA3 MCM8 TDRD3 UIMC1 NLRP11 SYCP2L FNDC4 HELQ ASH2L POLG EXO1 RHBDL2 TMEM150B PRIM1
Column: nihms342040.nxml--gene
Caption: All but two of the replicated SNPs are intronic or exonic to known genes (**Table 2**)  Characteristics of the top SNP in each regionRHBDL2EXO1FNDC4TLK1HELQRNF44UIMC1SYCP2LBAT2ASH2L--PRIM1KPNA3TDRD3POLGTMEM150BNLRP11MCM8

Paper: PMC3288642
